Paper: PMC11652486
Gene lists read by software from the paper's tables and supplementary files (Rummagene). Names were converted to human gene symbols, whatever the organism studied; row order is not kept.

Column: fonc-14-1374963.nxml-Table_5-Drug_Class
Genes (9): CXCR4 FLT3 HAVCR2 HLA-DPB1 KLRC1 KRT31 LAG3 TERT TIGIT
